Paper: PMC12191767
Gene lists read by software from the paper's tables and supplementary files (Rummagene). Names were converted to human gene symbols, whatever the organism studied; row order is not kept.

Column: cimb-47-00459.nxml-Table_1-Symbol
Genes (31): CACNA1S, IL2RG, KCTD21, IL12RB1, IL2RA, IL4R, P2RX4, TNFSF13, ORAI3, KCNJ15, SNCA, CLCN2, IL1B, IL33, TNFRSF1A, IFNGR2, GPR4, KCNH4, TNFRSF1B, TLR1, IL10RB, KCNH3, CACNA1E, IL17RA, KCNE4, IL12B, ORAI1, CACNG8, TLR2, P2RX1, IL18R1

Column: cimb-47-00459.nxml-Table_3-Gene
Genes (9): SNCA, ORAI3, KCNJ15, CLCN2, TLR2, CACNG8, KCNE4, P2RX1, TLR1
